Paper: PMC8423447
Source: Rummagene, which extracts columns of genes from supplementary tables. Genes are given as human symbols even where the study used another organism, and not in the table's order.

Column: elife-68293-supp1.xlsx-Table_S3-Transcription_Factor_Binding_Site_Motif_Enrichment
Caption: FDR < 0.05; for all detected genes and the effect size of diet, see **Supplementary file 1A**  Supplementary tables 1-6.Suppl.tab 1A Effect of diet on gene expression. Suppl.tab 1B Effects of diet on gene expression (FDR < 0.05 β sort). Suppl.tab 2A Biological processes enriched in western genes compared to other measured genes Suppl.tab 2B. Biological processes enriched in mediterranean genes compared to other measured genes. Suppl.tab 3. Transcription factor binding site motif enrichment. Suppl.tab 4A. Diet correlation and gene set enrichment of weighted gene co-expression network analysis (WGCNA) co-expression modules. Suppl.tab 4B. Biological processes enriched in WGCNA co-expression modules. Suppl.tab 5A. Gene pair correlations across and within diet groups. Suppl.tab 5B. Differentially Correlated Genes. Suppl.tab 6A. Biological processes enriched in behavior-mediated differentially-expressed genes (DEGs) Suppl.tab 6B. Biological processes enriched in behavior-mediated western genes Suppl.tab 6C. Biological processes enriched in behavior-mediated mediterranean genes
Genes (31): ATF2, CRX, E2F4, ELF1, ELF5, ELK1, ELK4, ETV4, GSC, IRF1, IRF3, IRF8, KLF3, KLF5, LHX1, LHX3, MAZ, MEF2A, MEF2B, MEF2C, NKRF, NKX6-1, NRF1, SP1, SP2, SP5, SPDEF, YY1, ZBTB33, ZFX, ZNF711

Column: elife-68293-supp1.xlsx-Table_S5A-Unnamed_1
Genes (98): ABT1, AMPD2, ANAPC7, ANKRD42, ARL13B, ARMC5, ARMCX5, ATOSA, ATP6AP2, ATP6V1E1, BAG2, BRF1, C17orf58, C1orf174, C6orf89, CCNQ, CDK10, CEP164, CLK3, CLP1, CRY1, CTH, DCUN1D5, DMAC1, EIF2S1, EIF3M, ELAC1, ERGIC2, FBRS, FBXO4, FOSB, FOXJ1, GAR1, GLRX, GTPBP1, HAT1, HAUS1, HECA, HSF1, IFRD1, IFT140, IGSF9, ITFG2, ITPR3, JMY, KAT6B, KAT7, KLF11, LAPTM4B, LEMD3, LIN7C, LMO2, LRRC10B, LYPLA1, MAK, MAP2K7, MASP2, MDH2, MEF2D, MMADHC, MRPL4, MRPL46, MTSS1, NDUFAF3, NEK8, NFX1, NGDN, NHLRC1, NR4A2, NUDCD2, PCF11, PHAX, PLCB2, PPA2, PSMB1, PSMB8, PSMB9, RGCC, RNF34, SERINC4, SFPQ, SOX4, SPATA2L, SPATA31G1, STAM2, STX7, TFAM, TP53INP2, TSC22D2, TSEN15, TSN, UBXN7, UFM1, USP20, UTP3, WDPCP, YBEY, ZNF335

Column: elife-68293-supp1.xlsx-Table_S5A-Unnamed_3
Genes (98): ABT1, AMPD2, ANAPC7, ANKRD42, ARL13B, ARMC5, ARMCX5, ATOSA, ATP6AP2, ATP6V1E1, BAG2, BRF1, C17orf58, C1orf174, C6orf89, CCNQ, CDK10, CEP164, CLK3, CLP1, CRY1, CTH, DCUN1D5, DMAC1, EIF2S1, EIF3M, ELAC1, ERGIC2, FBRS, FBXO4, FOSB, FOXJ1, GAR1, GLRX, GTPBP1, HAT1, HAUS1, HECA, HSF1, IFRD1, IFT140, ITFG2, ITPR3, JMY, KAT6B, KAT7, KLF11, LAPTM4B, LEMD3, LIN7C, LMO2, LRRC10B, LYPLA1, MAK, MAP2K7, MASP2, MDH2, MEF2D, MMADHC, MRPL4, MRPL46, MT-CO1, MTSS1, NDUFAF3, NEK8, NFX1, NGDN, NHLRC1, NR4A2, NUDCD2, PCF11, PHAX, PLCB2, PPA2, PSMB1, PSMB8, PSMB9, RGCC, RNF34, SERINC4, SFPQ, SOX4, SPATA2L, SPATA31G1, STAM2, STX7, TFAM, TP53INP2, TSC22D2, TSEN15, TSN, UBXN7, UFM1, USP20, UTP3, WDPCP, YBEY, ZNF335

Column: elife-68293-supp1.xlsx-Table_S5B-Unnamed_1
Genes (88): ABT1, AMPD2, ANAPC7, ANKRD42, ARL13B, ARMCX5, ATOSA, ATP6AP2, BAG2, C17orf58, C1orf174, C6orf89, CCNQ, CDK10, CEP164, CLK3, CLP1, CRY1, CTH, DCUN1D5, DMAC1, EIF2S1, ELAC1, ERGIC2, FBRS, FBXO4, FOSB, FOXJ1, GAR1, GLRX, GTPBP1, HAT1, HAUS1, HECA, HSF1, IFRD1, IFT140, ITFG2, JMY, KAT6B, KAT7, KLF11, LAPTM4B, LEMD3, LIN7C, LMO2, LRRC10B, LYPLA1, MAP2K7, MDH2, MEF2D, MMADHC, MRPL4, MRPL46, MT-CO1, MTSS1, NDUFAF3, NEK8, NFX1, NGDN, NHLRC1, NR4A2, NUDCD2, PCF11, PHAX, PLCB2, PPA2, PSMB1, PSMB8, PSMB9, RGCC, RNF34, SFPQ, SOX4, SPATA2L, SPATA31G1, STAM2, STX7, TP53INP2, TSC22D2, TSEN15, TSN, UBXN7, UFM1, USP20, UTP3, WDPCP, ZNF335
